Source: Rummagene, which extracts columns of genes from supplementary tables. Genes are given as human symbols even where the study used another organism, and not in the table's order.

Genes (5): ACSL4, FTH1, GAPDH, GPX4, USP9X
Column: 40104_2025_1269_MOESM1_ESM.xlsx-Sheet1-Table_S1_The_primers_used_in_this_study

Paper: PMC12548185
